Paper: PMC8630011 (part 1 of 2)
Gene lists read by software from the paper's tables and supplementary files (Rummagene). Names were converted to human gene symbols, whatever the organism studied; row order is not kept.

Column: 41420_2021_761_MOESM3_ESM.xlsx-up_genes_in_shSFTA1P-1-gene
Caption: insights into the molecular function and downstream targets of SFTA1P, we performed RNA-seq in H1**2**  Supplementary Table 2
Genes (723): NELFA, STX1A, IFNAR2, BCL9L, MNT, C12orf76, ZNF396, LRRC37A3, RAB30, GBA2, ABCA10, SLC6A13, RNF32, ADSS1, GID8, MDM2, ZNF687, CCDC122, CD22, FAM117B, EP300, NBPF6, RSPH3, ZNF697, BCL2L11, GADD45B, SLC43A2, UTS2B, RNF24, ZNF674, FOXP4, KLRD1, GDF9, TMEM232, SCAND3, TIPARP, RGS16, TCTA, TRAPPC6B, CDC14A, FURIN, CDKN1A, IL12B, ERRFI1, C1orf56, IRAK3, LCA5L, CPTP, ALG9, BEST1, TULP2, TRIB1, RHOB, ZNF565, FAM43A, AMMECR1, PCDHGB1, STK40, BCL7A, SPRY1, LEKR1, PCDHGA5, PLB1, F8, NUTM2D, SPSB3, LTBP3, AP5B1, CAPS, DDX60L, SERP1, TEP1, ADRA2C, TST, RIBC1, TTC21A, PRR14, KLHDC3, PSKH1, ZNF345, INTS5, MIEF2, SLC36A1, LURAP1L, SESN2, THAP10, CFAP54, SLC30A7, PIGQ, BRAP, PYCR3, CHURC1, ART4, THAP2, CPEB3, LPXN, HSPA1L, ZNF547, PLEKHN1, KPNA4, SLFN5, NRIP1, SZT2, TADA2B, MTF1, DNAH12, DENND6B, ZFAND3, TRIM56, NKPD1, MAP2K7, SATB1, DYNLRB1, ZNF524, PBLD, IGFALS, JUNB, ZNF571, PJVK, CCT6B, ARSD, GOLGA8A, ADTRP, RNF4, ARID5A, CCNE1, BBC3, FOSB, DGCR2, LACC1, C1orf54, PIGV, KLF3, ZNF75A, NFKBIZ, GPANK1, MAP1S, E2F7, PIH1D2, TNFAIP3, NR4A3, CYB5D2, ZNF583, LATS2, TCAP, HBEGF, MYEOV, SLC10A3, IL23A, ACHE, PLA2G4C, WDR37, MYO18B, FOXD4, MIOX, PDCD1LG2, ZNF841, ABCA3, ZNF442, NMB, EGR1, ASB3, H4C14, COL24A1, RNF149, SKI, TCEANC, BATF2, ITPKC, MAP2K3, DCAF10, CRELD1, EGR2, MED10, OAZ3, FCGBP, CDNF, GLB1L, EHD1, BBS12, DNAJB2, USP53, ZBTB34, PCDHGA7, XXYLT1, LAMB3, CLDN16, MAST4, TRMT1, ZNF783, TRAF1, MEIG1, MAP3K10, TRIM8, FAM194C, PCDHA11, MKX, SLC25A45, SEC16A, NGFR, PROCA1, NPTXR, TNXB, HEBP1, OR6C70, GTF2IRD2B, ZFP41, SCNN1D, CREBRF, NIPAL1, CD109, GGN, TAPBP, ANXA8, JAG1, KDM7A, IFITM10, CSAG2, ID2, GOLT1A, CYB561A3, GATA3, IRF1, MAFK, VIP, LYG1, ALKBH5, ABCD1, ABCC2, CLCF1, FOXG1, PCED1B, VAMP8, SMAD7, RAB39B, PATL2, ATG4D, BIK, PLEKHM1, CBLN3, DUSP2, IL6R, NOCT, ZNF570, ZNF791, LEAP2, ALS2CL, KLHL21, ROM1, GABBR2, SP2, MAPK8IP3, UNC13D, MTHFR, SKIL, TIGD6, ULBP3, RETREG3, JMJD6, ZNF253, RFTN2, DLGAP1, AVIL, TCP11L2, ZNF777, SETD5, IQCN, UBE2F, CFAP43, MRPS17, DOT1L, DYRK2, PRMT2IP, SPACA9, MAFG, GATA6, DNAL4, MTCP1, SH2D6, ZCCHC2, CAPN15, GTPBP1, JMY, PPP1R3F, AMMECR1L, HYAL3, NANOS1, RPA4, RTL5, SLC16A6, TPRG1L, TMED4, ZNF540, DHRS2, PODNL1, LHX1, KLHL15, CELSR3, MTTP, DDA1, HIVEP1, UBN2, AFTPH, SNAP23, USP36, MARCKSL1, DPH2, ZNF317, ANKRD31, TNNC1, FOXC1, SGK1, CSRNP1, BROX, ABHD14B, CLDN15, SP8, ZNF441, CXCL8, BTG1, JUN, HEATR4, TCP11, IFI44, TSC22D1, MICB, SPRYD3, LDB3, PCDHGB5, ZNF214, CREBBP, DNASE1L1, WAS, NKIRAS2, BCDIN3D, WHAMM, SDCBP2, HSD17B10, C11orf91, TRAPPC14, PPP1R18, CLCN2, TOM1, RTL6, TEX22, ARHGEF37, ARFIP2, MSH4, STK35, GGT1, ZNF425, FOXO3B, BLCAP, ABCC9, ECE2, FOXO3, RYBP, DGKE, ZYX, CDK17, TSSK6, TSC22D4, FBXO32, FBXL18, LMLN, GLIS2, COLGALT2, DNAI4, ARHGAP9, MT-ND6, TNFSF8, TBC1D13, IRGQ, PXDC1, ZBTB45, TIGD5, C2orf92, BMPER, GGACT, SEC24A, ELOVL1, SUPT5H, LRRC75A, ARHGEF33, C12orf60, WARS1, VWF, PCDHB11, PROSER2, ZNF436, PXT1, ELL, CERCAM, SMCR8, BTG2, EIF4EBP2, RMND5A, LIF, HOMEZ, ULBP1, MIDN, BRD4, LRRC49, IFIT2, ROBO4, ZNF221, CATSPER1, CEACAM19, FAM174B, SNAI2, AIRIM, HIPK3, TOLLIP, ZNF670, INCA1, ENO3, RPL3L, DCT, RNPEPL1, CCDC127, EFCAB6, DUSP3, GALR2, MOCS3, KRTAP2-3, PHETA2, ZNF469, NABP1, PCDHGA4, DDAH1, ZNF844, TRIM52, ZNF528, ATG9A, UPF1, ZNF862, MEF2D, CLDN9, CNBD2, FRMD8, SLC7A7, RELB, PLEKHH1, ATF3, C19orf38, TOMM34, NFKBIA, KCNJ14, GET4, ACTN2, HARBI1, SETD1B, ARHGAP4, CEBPA, WIZ, R3HCC1L, VMO1, NOXRED1, GBX2, HSF2BP, DNAAF8, NR1D1, DUSP10, RIOK3, ANKRD34A, ZSWIM8, CLBA1, FSCN2, ZNF790, TMEM267, OTUD1, DNAH6, SMPD1, PCDHGA6, ETV7, CYLD, JCHAIN, PLCD3, ZNF224, WDR72, ANKRD18B, CCDC85B, CHMP1B, ZNFX1, TMEM254, NLGN3, ZNF451, MAP1LC3B, DNAJC30, GRPR, ZSWIM4, KIF9, C2orf81, HIP1R, POLG, CHIC2, MAGEH1, USF2, ZFP30, FRS2, TNRC18, TNRC6C, NEK9, PPIL6, MYOM1, SAMD10, CD72, CCDC121, TTN, TSACC, MED19, C6orf52, NAT9, SLC25A32, ALOXE3, ZNF233, RNF103, GLT8D2, KRCC1, ZNF568, ZACN, SIRT6, MAFF, GSTO2, COX16, PCDHGB3, WDR31, ZNF805, PCDHGA1, ZNF596, FBRS, ITGB6, PEX6, SH3GL1, DYRK1B, ZC3H6, RNF148, MED16, MEGF8, AHR, ZNF615, OSCP1, CFAP58, MED26, RNF170, RGMB, SPTBN5, ZMAT1, KBTBD8, GARIN5A, ZNF837, ACOT11, ZNF404, FAM89B, SPEN, ADM2, ESRP2, NUDT19, SLC6A9, TMEM158, NOG, FOS, FOXO4, ACP7, AOC2, CCNJ, SNX11, SERTAD1, ACAP1, ERN1, COPZ2, NFATC2, CLDN6, ANKRD52, NCDN, FBXO48, ISG20, SHBG, PMAIP1, PLAGL2, ZNF699, KLF7, ULK1, ZIC5, GBP5, DUSP8, BTK, TMEM250, ANKRD42, ZNF383, ITGAM, CLCN7, PIWIL4, PRKAB2, ZNF525, KLF4, IFIH1, HLX, KLF14, ARSA, CCDC17, SLC3A2, TMEM150A, C8G, ZNF66, NR2F2, NBPF4, ZFP2, MST1, CREB5, GRIK5, KLHL28, TMEM79, DNASE1, IDNK, ORMDL2, NKIRAS1, MAML1, ARMC12, NATD1, CPEB2, VXN, RELL1, TBC1D17, ARRDC3, SPHK2, HEPACAM2, ZBTB20, CATSPERG, USP40, RHCE, ZBTB7A, KLLN, DPM3, SYNE1, MADCAM1, AKNA, LRRIQ1, ARRDC4, AKAP3, H6PD, ZNF829, SPATA2, CYSRT1, HOXA1, PCDHGB2, TRNP1, ZSCAN22, BRD1, CHMP4C, CEBPB, TEPSIN, MSC, ZNF319, WHR1, KDM6A, PCDHGA12, GRIN2B, MRPL53, IFI44L, ZNF460, PORCN, RUNX1, KDM6B, GTF2IRD2, COL7A1, KMT2D, NEK11, WT1, MXD1, B3GALNT2, EVI5L, ZNF285, MEFV, SCN3A, LYRM1, CLDN1, ZNF610, NIPAL2, OAS2, ADAM8, CCDC71L, STC2, CGREF1, KLF10, PCDHB12, ATG2A, ZNF398, AHNAK2, CBX6, WASL, FAM53A, MEX3C, KCNH3, PDE4C, ARHGAP1, TYSND1, ARMH1, ZMAT3, ZNF654, HEY1, BRICD5, CCDC157, TOP3A, SEC31B, ARHGAP32, ERICH4, MLXIP, NEK8, RBKS, FAM227A, SALL3, TBKBP1, ZNHIT2, DDX60, DLX2, ARID3B, TNFRSF10D, ZNF471, ITIH6, HIVEP2, FAM222B, SDHAF2

Column: 41420_2021_761_MOESM3_ESM.xlsx-down_genes_in_shSFTA1P-1-gene
Caption: insights into the molecular function and downstream targets of SFTA1P, we performed RNA-seq in H1**2**  Supplementary Table 2
Genes (1456): SMPDL3B, CRACR2A, GALNT6, EFEMP1, CASK, RIMKLA, CAT, SLC35D4, TRMT112, DDRGK1, PTPRS, FAR2, MAP4K2, CSMD3, CLDN23, ANAPC15, PPP1R1A, SUMO3, FUT9, RIPOR2, STARD5, RPL7L1, COL13A1, GPLD1, DLGAP5, CADM4, MAPK11, MRFAP1, EFCAB8, TAC1, GRAMD1C, ELFN2, GALNT12, LRP4, IKZF4, POLE4, DYNC1I1, ENDOD1, NPFFR2, FANCL, SNX18, MVD, INCENP, SH3GL2, H1-4, RPAIN, PRRX2, ANKRD6, TAF6, DACH1, SLC16A7, RAET1E, CCNB3, PAFAH1B3, LPAR1, KPNA5, CDKN3, GAMT, INO80C, DCLK1, AKAP1, UQCC2, SH3KBP1, ADAMTS7, HOXC8, DNA2, OPRK1, TMSB15A, ZNF483, DRAXIN, CMTM6, PAGR1, SNPH, VGF, WNT5B, H2BC13, TMOD2, STMN3, ZNF367, CYP27C1, VSIR, HPF1, NCAPD2, GALM, SMO, CENPH, SCD, A4GALT, PLEKHA7, ANO4, FANCD2, SOX12, RABL6, H2BC18, CHRDL1, UGT3A2, TCF19, DZIP1L, TSHZ3, ARHGEF6, ATG10, NSUN7, CCNA1, TSPAN7, TCF7, PLCG1, DHRS13, GLIPR2, SUOX, PSMD1, TAF15, CENPA, PRKCA, MIF, SMIM20, CSMD1, CDADC1, IRAK1BP1, DPYD, HMG20B, NEXN, SMC4, GPC5, CCN2, APC2, MYL9, CEP20, CYB5A, NKX2-4, H2AC21, IL4R, SNX7, CBR3, CCDC167, CPXM1, MXD3, SEMA6B, CYFIP2, CHAF1A, NUP37, DIPK1B, SUDS3, NOVA1, AKAP5, FAM9C, EFNA1, BSPRY, CLIC1, DLL1, PCDHAC2, SYTL1, PALM3, ICAM5, FDFT1, MAPT, P3H3, DDN, TDP1, TARS2, TRIM2, AURKB, SH3BP1, SLC25A21, TRIP6, GPR137C, KIT, ACOX2, MRGBP, IVNS1ABP, TPM4, FKBP10, FKBPL, CGN, KCNT2, ZBTB17, EGFL7, TECR, SH3BGRL, TTYH2, GNL1, PTMS, NXPH2, MDK, CD40, RAB40B, RAMP1, VPS35L, NLRP2, THBS4, AOX1, C9orf78, PAQR5, ASPG, TEX19, CBX1, PGD, MAD2L1, FOXO6, SFN, DOK6, ZDHHC15, ST3GAL5, FREM2, BUB1, EMP3, TMTC1, APOOL, TSPAN33, ZNF114, ELOA, EDIL3, LARGE2, KHK, SMYD3, PGPEP1, SPTB, ASRGL1, FAM168A, HDAC3, AGFG2, CKAP2L, ZNF33B, RNF157, FHIP1A, UST, RALGPS1, RINL, MED30, RIMS4, PCSK1N, MT2A, ZNF853, CHRD, MRFAP1L1, SESN3, POU2F2, FZD2, SYTL4, H4C16, RHOXF2, VASH2, SEMA6A, DDAH2, PCDH7, MLH1, LIMD2, SNCG, CNR1, NAP1L2, CADPS2, KRT18, SERGEF, CD82, TMEM45A, TRAK1, ANLN, CD9, PPIL1, CKMT1A, CHMP2A, CA5B, DOK4, PEMT, H2AC11, NDUFB6, PAF1, TNIK, LAMB1, GJC1, NRCAM, TNS2, IGFBP6, HSPA2, RAPGEF4, CDCA3, TUBB2B, ZMYM1, LEPR, MCM3, RADX, HIRIP3, CHST13, SEMA4G, KCNC1, KIF17, OGG1, KCNH7, LSM5, ELAVL2, HECW1, FAM81A, DBNDD1, CEP15, FRMD5, EFR3B, PDGFRL, BEX2, RPL3, SAPCD2, GALNT11, H2AC8, RNF212, MPST, MESP1, DBI, GPRASP1, LIN7A, CLVS2, CSRNP3, KIF4A, CDK1, OTULINL, MOCS1, BRMS1L, HNF4G, ARRB2, H2AC4, VAT1, AK7, NTRK1, EMID1, CLMP, GCNT3, HMX2, MVB12B, DCTN6, IKZF2, HMGN1, DBN1, PPFIA4, DRP2, SART1, KCNMB4, CARMIL1, STARD3NL, EIF4E3, CCBE1, AKR1C2, ZFYVE28, CFDP1, NLGN1, KCNS3, STARD8, MEX3A, EPHB6, CHD1L, FRMD3, COL25A1, TJP3, FBLN2, CRISPLD1, C2orf72, TMSB4X, ARMH4, SHOC1, TP53I11, FTH1, PEX5L, LMTK3, NME4, RAET1G, KCNJ12, CNTNAP2, GPSM3, ANK1, OLFML2A, PSMB6, KIZ, RHOXF2B, H4C8, PLAC8, SYNGR1, PIF1, MAT1A, HOXC4, BASP1, TUBA1C, YBX2, TMEM98, VEGFD, JADE2, MVK, MANEA, SHISA3, MOCS2, CCDC181, HPCAL1, ZNF771, TRAM1L1, EPB41L1, GPR161, PRDM5, RGS7, FBXO2, BTN3A1, HYOU1, SLCO4C1, TSPAN13, CASP7, CAND2, IL27RA, H2BC5, KIF15, SLC39A14, FLT4, CCDC169, H2AC16, CREBL2, STMN1, SHLD1, ALPK1, ADAP2, KIF1A, DISC1, ISYNA1, SMTN, MILR1, SNAP91, SEPTIN9, AMOT, POLA1, NELL1, EFNA3, S1PR3, EFNB3, TAF12, FNBP1, KCND1, RAB3D, SCP2, ZBTB8B, BIRC5, NINJ2, CA8, CHD5, LANCL1, FAM50A, KREMEN2, LLGL2, SLC16A12, ZWINT, SGO1, ARB2A, FAT3, AMPH, PDHA1, CASP6, GPR158, DGLUCY, CHRM4, ENPP1, NDUFA5, PRXL2A, COMMD7, STAC2, ADGRB3, PECR, ATP8B1, MOXD1, MCM10, C1QTNF2, EXOC6, EBI3, SLC25A23, POPDC3, ROR2, HNRNPA3, UBE2S, NCAPG2, PARD3B, LACTB, SLC39A11, MCM7, ZFAND4, LDLR, NINL, TRERF1, TANC1, SEPTIN4, H4C4, PLEKHA2, NFATC4, RMDN1, MNS1, TOP2A, ZNF385D, ACAT2, CEP164, HPS3, H2AC13, H4C12, ADRB1, NKX2-2, NID2, NUMA1, MATN2, KRT15, SOX2, PGF, DKK3, CAMK2N2, GCHFR, SDC1, CNTN1, ECT2, RILP, ANXA6, SEPTIN3, CHST6, LRRCC1, AURKA, MPP2, ACAT1, CACNB2, FZD1, PRSS35, ZNF385B, ANK3, C12orf75, MTMR11, TIAM2, PDE8B, CCM2L, FSTL1, GRAMD2B, KRT80, CHST4, PLAU, CENPF, KIF20A, THSD1, HJURP, AFAP1L1, KCNH5, ACSS2, TROAP, LNPK, ERCC3, RNF128, LMX1B, ACADS, BLOC1S5, FREM1, TUBA1A, KCNK13, BID, ALDH2, MAGED1, HNRNPDL, ADD3, PCDH9, CEP128, ALKBH7, PRKG1, FTCD, SNX14, TCEAL1, GRK5, PMF1, PNMA8A, DNM1, RHOU, TGFBR1, AIF1L, ARHGEF4, CDK15, SRGAP2B, NPNT, GMPR, HOXD11, PTP4A3, PNMA2, CPLANE1, RTKN2, USP18, BLM, ELAPOR1, COL4A6, DTWD2, SLC36A4, GDPD5, NIBAN1, TIE1, CENPI, H3C13, DGCR6, PRC1, BEX3, STXBP2, CDC45, ZBBX, MYLK, RUMY3, PTPRN, GRK3, LRP8, ABCB7, IGDCC3, NRG1, H3C7, XYLB, SLC20A1, FRMD4B, SLC27A6, LSS, TMEM150C, NEFH, ZNF365, SNN, ARHGAP29, NIN, H2BC11, PATJ, GDNF, TIPE1, UNC13B, NNT, TMEM255A, CHSY3, CCNB1, AFAP1L2, PDGFC, ASTN2, KIFC1, APBA1, CAPN5, ASS1, TMX4, PALM, CAMK4, PCDH18, THRB, PRPF6, MGST3, DLGAP3, CPE, CES3, HEATR5A, KLHDC8B, DBP, GDA, RUMY2, PHTF1, LRCH2, CORO6, IFI27L2, PLAT, DHFR, CARMIL2, EEF1A2, ARHGAP33, RHNO1, MYH3, TCF3, GINS1, NARS2, ANOS1, COX7B2, CYP11A1, SLC71A1, COG6, SPTLC3, GK5, RNFT2, PLXNC1, FECH, TMTC4, NRG2, MAPK13, SCG2, CCDC106, FGFR3, ARSJ, PTX3, TMEM117, ADI1, LDHD, FST, PAK3, SYT17, DENND2B, TMEM121, H2AC15, PRRG4, DPEP3, SHF, CLYBL, NEK2, LPCAT2, ATL1, FSTL3, DNAJC22, MYL4, PMFBP1, KIF7, FADS1, EFNA4, DEPP1, BRSK2, SLC1A1, ASIC1, BRSK1, TMEM54, NLRP1, SYNPO, UBE2T, RAB26, PIMREG, SLC2A3, DEPDC1, SMIM10, PDP1, ANP32B, LSAMP, POU3F2, HMGCS1, APOO, RGS17, NFASC, ARMCX4, EEIG2, COL4A4, SPTSSB, ZNF618, ERCC6L, GRB14, NRGN, TMEM37, H4C1, ARL4A, NUDT14, LGR4, DRAP1, TTK, MRAS, DCHS2, SPX, REEP1, CAPN6, TIAM1, FAN1, DENND2A, SNUPN, QTGAL, F2R, KNSTRN, GNAQ, IL11, SYPL2, PPFIA3, MAP3K8, LRRC45, ABLIM3, ECH1, CIP2A, CALM3, SPTBN4, KCNIP2, TRIM6, GAS2L3, NEFM, OTUB2, AAMDC, GPR19, PHACTR1, ITGB3, HNRNPC, LMO2, LITAF, PARP1, GRIPAP1, NCAPD3, NCAPG, EPHB2, ZFP91, JPH3, RBM47, SYNC, PPM1E, MAP1B, KCNK3, MAPK6, MYRF, VEPH1, LPIN3, CHMP7, SCN2A, GTF2F2, PITX1, SCN8A, MYH9, MSN, TLE2, CTNNA2, ARHGAP19, ACTG1, CDK18, MTUS1, EBF1, LYPD6, CDHR1, H3C2, SLC19A3, CSPG5, TRADD, PTS, ECM1, SEMA3F, LHPP, MAOA, JDP2, PEG10, PSRC1, HAUS1, NEBL, NPM3, KCTD14, WNT5A, FANCE, FAM169A, PPP2R2B, PTTG1, SH3GL3, NEFL, ARSI, UNG, PASK, TBX1, SERPINB6, DCPS, TNFRSF1B, GALNT16, PPARG, RECQL4, KIF16B, APAF1, MGAT4A, TGFA, MAP7D1, PI15, BICDL1, ARHGEF40, TMEM170B, CDCA2, E2F8, CDKN2C, KRT8, CORO1A, FGFBP3, GSDME, HMMR, CALU, DPF3, PDE4B, ATP1A3, P3H2, CRMP1, GPRASP2, LDB2, ABCB4, COMMD1, RBM3, ELOVL2, SDC2, H2AC6, PRX, SHANK1, KIAA0513, LRRC7, ETFDH, MSI1, REEP2, PLPPR3, RILPL2, TSC22D3, C1orf21, BCAM, PGCKA1, NEURL1B, NDUFS2, CALB2, SSH3, LMNB1, NOL4L, ENTREP2, CARNMT1, TMOD1, H1-2, HMGB3, SH3PXD2B, CHN2, RAD23A, ILDR2, FDXR, OAF, DLG3, GUCY1B1, CPS1, EZR, HSD3B7, SMYD2, TUBB6, HRH1, ERG, NYNRIN, ADAMTS12, H4C5, H3C10, PET117, VAV3, PRMT6, SCARA3, GNAZ, PALD1, HOATZ, AP1G2, MND1, CCDC28B, PDGFD, DEPDC1B, DIXDC1, PDK3, ATP8B2, PELP1, ATG16L2, TMA7, PRPS1, NKAIN3, SCPEP1, F11R, FDPS, PTPRH, LRRC20, H2BC9, NUP62CL, CFD, DSN1, CCDC85A, AMN1, GLI1, TNNT1, LTBP1, SYNE3, KCTD19, SCFD2, ANO5, PLCB4, RTN4R, ETAA1, FLT3, RERG, SUPT16H, KIF5C, UBE3D, CRABP2, PLA2R1, SGCB, RAB6B, ANP32A, ST8SIA1, RNASET2, SUCLG2, CCDC171, ADCY6, LYPD6B, ARHGAP20, SEC22C, ME1, ILF2, CFAP36, GABRA3, ZNF467, C1QL4, WDR76, ANK2, ITGAX, SFRP1, PPP1R9B, HPCAL4, HSD17B7, MSMO1, ADK, SLC37A4, TCEA3, SPC25, C2CD5, CYP26A1, APOE, LRP2, FAM171A2, CMBL, SAE1, SORT1, ENO2, MXRA8, RAB11FIP4, RBP7, LRRC75B, HFM1, FAM114A1, PPA2, SPIDR, BLVRB, STON1, SMARCA1, MTHFD1, STK17B, PTGER3, ZNF804A, NCALD, NEIL3, PPL, FUOM, BTN3A3, CLEC11A, C9orf40, GFI1, ADAMTSL4, INA, POGLUT3, ZNF730, SSTR2, LIMCH1, PCOLCE, BDH1, FNBP1L, VASH1, AGAP2, DLK2, PBX1, CIB2, TYMS, PPP2R2C, CHD3, SMARCD3, TOP6BL, FRY, KIF3C, APBB1, DENR, LRP1, AKAP19, H4C9, FOXP2, RUBCNL, AXL, H2AC14, NUF2, RASSF5, GNE, KCNJ8, DPYSL2, MYZAP, LGALS1, TRO, CDCA7L, NLGN2, DPP4, PDK2, DOCK8, EVL, SLC39A9, GNAL, SEPTIN5, CYBA, CTSH, DAPK2, POLE2, SFXN5, MYO5C, LRRC36, COMMD8, MPP1, SALL2, FBN2, SH3D19, CREB3L1, ADA, FPGT, PTN, NBDY, FAM114A2, CTSV, KIF2C, AVPI1, IRF5, ANKMY2, AGA, NDRG2, H2BC15, IQGAP3, PKIB, H1-3, TENT5B, PIR, SBSPON, HES7, RAB11FIP3, EYA1, TMEM74, GPER1, GSTP1, NTM, RIMS3, SLIT2, DACT1, H4C2, SRRM3, TAS2R14, TPM2, CADM2, PTK7, SULT1C2, PLK4, TNFRSF11A, KLHL4, DCLRE1B, POF1B, MGAT4C, ARRB1, GJA1, F12, JAKMIP2, KDM8, PAX6, SCN1B, CDK14, KCNIP3, EPOR, VWA1, MCRIP2, HLTF, LZTS2, RGS19, CEP55, CTSD, GCNT1, ONECUT2, EPS8L1, IDI1, GALNT13, PTGER2, NOTUM, TRPV2, ETNK2, TPX2, CGNL1, TMEM160, H1-5, DARS2, ARHGEF16, SLC44A1, CERS4, S1PR5, RPS6KA1, SLC27A2, NDRG4, TP73, PDHB, ST6GALNAC3, RASGEF1A, MEF2C, KIF21B, NUSAP1, PCNA, MCAM, ANP32E, MICU2, RND2, MRAP2, TNFSF11, SPAG5, DAXX, TJP2, GNAO1, EID1, KLHL14, SLC25A20, DYSF, RASSF2, FNDC4, F3, MPP4, USP5, SAP30, AGTR1, NOD1, NIPSNAP2, HMGB2, MYO1D, NBEA, GK, ACSF2, CLIP3, SYT16, TNS1, PRKCH, TMC6, AFG2A, MZT1, IQGAP2, PSMD7, ASPM, APLP1, H3C8, PPP1R14A, KCTD9, GGH, FLVCR2, PAK1, CCN1, DCHS1, CALR, PACSIN3, CCNA2, RRP9, TBC1D16, ERBB4, ANKRD13A, MAP3K15, B3GNT2, SGSM2, GMDS, NKX2-5, ASCC3, ECSCR, HPSE, CERKL, CKB, KCNC4, ATOH8, CEMIP2, LIN52, PEPD, RASGRP2, TWSG1, MLXIPL, TLX2, NHLRC3, LRP12, SNTA1, DGKA, H2BC21, PRUNE2, COL5A2, DACT3, FCGRT, ATP8B3, MRC2, GPM6A, TIPIN, NOTCH3, RSU1, NECAB2, PREX1, RB1, TACC3, IL7R, ATP9A, COL16A1, OAT, ADAMTSL3, CYP26B1, ZNF792, SRPX2, DSE, H2BC14, GSTM4, CCDC69, SLC39A10, FHOD3, MUC15, CENPE, KIF26A, GABRQ, H2BC17, ANKDD1A, GPR162, LETM1, PIK3R3, SPARC, ADGRB2, MCM6, HTATSF1, GUCA1B, NMU, AQP3, PAFAH1B2, GALNT10, TMEM71, MLLT11, POLN, ANKRD1, LSM4, TOP1MT, KIF14, MRPS27, MMP2, JAG2, HSD17B8, RANBP1, FBXO44, RBM20, COMMD4, CD24, TTC39A, ARHGEF25, TSPAN15, PBDC1, HSPB1, ST8SIA4, CENPB, KCNH2, PID1, FBXO45, FBXO43, TIMELESS, TEAD2, SHCBP1, TMEM25, CXXC5, MYO18A, HFE, UBASH3B, ABCG2, LAMC3, MMAB, MAPKAPK3, SH3PXD2A, STING1, IGFBP4, RBM6, SLC40A1, HDAC1, E2F2, LONRF1, TEC, APOC1, FLT1, NEK3, EXOC2, CRIP2, ADGRG1, SQLE, PPP1R14B, RAPGEFL1, SPNS2, WIF1, NDC80, RAPGEF5, HMGN5, OBSCN, LMO7, BEX1, BTN3A2, DPYSL5, FBLN5, OGFOD3, ARHGDIB, RAB3C, NEGR1, RAD54L, HKDC1, HDGF, SLC9A2, THEMIS2, CHST9, VGLL3, FAM111B, NES, NHSL3, IL17RC, H2AC12, SLC4A8, DCTN1, NAALAD2, COLEC12, CEP57L1, HID1, NAP1L5, CMSS1, PBK, KIRREL2, LAS1L, BMERB1, GAP43, OSBP2, OGDHL, SPAG7, CLMB, P2RY2, ALDH7A1, ACBD7, NUDT8, EGFLAM, SEPTIN6, TNFAIP2, UMAD1, GPM6B, GBP1, MGMT, EDNRB, PRKAG2, BRCC3, MMP9, ROBO1, CIT, TIPE3, CCDC80, NOVA2, FGFR4, IFITM2, U2AF2, VASP, PRIM1, MAMSTR, VDAC3, MGAT3, MYH10, PLEKHO1, ARL4D, LGI2, KLF13, SEMA3E, CORO2A, DLG4, RORB, GTSE1, TRPM4, SACK1D, CRACD, TMEM177, IGSF3, ECI2, PLXND1, INSIG1, ARHGEF39, TMEM65, SRSF12, ARNT2, NUDT15, FBLN1, GDF7, ELMOD1, MNX1, LRRC28, TRAF3IP2, NCAPH, KPNB1, AXIN2, SMC1A, DRC8, SERTM1, PTPRJ, TMEM74B, TM6SF1

Column: 41420_2021_761_MOESM3_ESM.xlsx-up_genes_in_shSFTA1P-2-gene
Caption: insights into the molecular function and downstream targets of SFTA1P, we performed RNA-seq in H1**2**  Supplementary Table 2
Genes (1271): KLF12, KLRC2, DENND11, SYNM, ERF, ZSCAN31, ALX1, NBEAL1, NRBP2, PNPLA7, TOM1L2, RUBCN, TRIM22, RBAK, SPINT2, LIX1L, MCEE, ZNF836, TGM1, UBXN6, SATB1, PCDH1, STOX2, SRSF5, ALDH6A1, BRD10, PKD1L2, SECTM1, ABHD8, VPS11, PITPNM3, GSTM2, MBTD1, DCDC2, NEBL, CBX7, SUSD1, BHLHE41, SMPDL3A, NEU1, CLCN7, MYLK3, ZBTB7A, AP2A1, IRAK2, BACE1, B2M, VWA5A, ARHGAP42, PRLR, KDM4C, HTRA3, DMWD, RASD2, TNFAIP3, ERBB3, TPGS1, TSPAN4, ERAP2, DBP, TBC1D8, ZMAT1, SLC25A39, ZNF469, IDUA, NPC2, MT-ATP8, SQSTM1, RANBP3L, ALDH8A1, NQO1, PCDHGB6, MAFK, PRKG1, TMEM132A, ORMDL3, OSBPL5, MT-ND6, NUDT19, APOL6, PAPPA2, ZNF790, S100A3, ZNF674, CLPTM1, ARHGEF4, ANO8, CYP1A1, ESRRA, PLEKHH2, KAZALD1, CNFN, RAB27B, TMEM150A, NADSYN1, AHRR, CSGALNACT1, CNNM3, DOCK3, TLR2, IFITM3, CHMP4C, NPR1, ACCS, FAM229A, ARL6IP5, ABCA2, FOXP4, ATP6V0A1, SQOR, FAM228B, SLC5A12, FRMD8, LLGL2, SLC22A4, HDAC4, TSPAN14, SMPD1, HGSNAT, PTPRZ1, NPTX1, RABEP2, ATP6V1F, NR6A1, FTH1, HCN2, TIGD6, ZNF841, TRIM16, RFFL, HKDC1, SLCO2B1, CIRSR, MED24, PNMA6A, RABGGTA, TMEM17, CCL5, ENAM, IDH3G, CDC25B, ZBTB34, LAMA1, TRIOBP, ELAPOR1, RASGEF1C, WWC3, SLC15A3, ITGAM, BLCAP, ISG15, NSMF, MYEOV, FAM234A, ABCC9, CCDC154, CCDC117, SMCR8, ZNF554, TEX14, CARF, PSAP, AMBRA1, TMEM164, SS18L1, PBX2, BIN1, LONRF2, CPEB3, SNX11, EMC10, DNAJB4, CPE, EFCAB6, PLPP2, OSBPL7, ZBED3, EPAS1, TRNP1, ZNF84, RAB3D, RIT1, SLC16A3, F8A1, HS1BP3, PCDHGC3, MMP15, ZNF468, EPHA5, NCF2, HOXC13, TMLHE, IFITM1, GSN, NXNL2, NOS3, ZNF517, PARP11, OGG1, CTSD, ABCC3, UNC93B1, IFNL1, LIF, PRX, ENGASE, P2RX6, ARAP3, GLRB, CST3, APOBEC3F, CASTOR2, EPHX1, B3GNT5, CSTB, PSKH1, DUSP28, NAPA, MUC15, LMBRD2, USF2, PDE2A, BTC, TMEM127, SOX6, PIM3, TMEM140, GOLGA7B, NTSR1, MMP28, GIPR, ZNF600, CPEB1, CPTP, TPK1, LENG8, VAMP1, BCL9L, ZNF780B, THEM6, HTT, ABCC6, PTPRH, ARHGAP27, MME, TECPR1, GBP2, USP18, MVP, MAML1, NCOA3, CSRNP3, LRRIQ1, ZNF816, DNAH1, MPZ, TRAPPC9, VPS9D1, ENDOV, SIRT6, EDEM3, REXO1, HERC5, IL18BP, ALDH3B1, CALML6, STAT3, PKHD1, DCN, ADAM21, MC1R, DCAF11, DES, IQUB, RAET1G, MTSS2, COPG2, EVI5L, ECE1, CACFD1, CCDC85B, KCNH3, AMDHD2, DMPK, SYPL2, FBLN2, SYNJ1, ATG14, MISP, MYO15B, ABCC10, ITPKA, IRF9, SAMD9, PLCD3, ITPKC, PBLD, EPC1, DTX3, CCDC92, KMT2D, WWP2, LRRC7, ZNF224, NAP1L5, HDAC7, SPATA24, PCDHB10, CLIP4, ZNF300, PLAG1, ZNF808, ID3, PNPLA6, DNAH8, CDC42BPG, BIK, PLAAT4, SHC2, AP5Z1, APOL2, SLC6A6, FAM222B, RHEBL1, TSBP1, STOML1, ZC3H6, PAQR6, GOLGA3, ARMC5, SPP1, RSRP1, MINK1, ST3GAL3, LYRM9, SIRT2, IFIT1, NAGPA, NPTXR, ATG9A, MAP1A, KHNYN, VGLL4, TNRC6C, RRAGB, SYT7, IFIT3, RNF145, SBSN, USF3, LRRC75A, COL16A1, MLYCD, NEB, P4HA3, BCL3, PNMA3, NUDT14, SGF29, HLCS, RBM43, TG, DUS1L, MAPK13, C8G, EPHX4, BAIAP3, H6PD, KMT2C, JMJD7-PLA2G4B, PDE4B, DNAJB2, EFHB, ACBD5, AHCYL2, SFXN3, TAS1R3, SPOCK2, ARID3A, M6PR, RHOB, ZNF460, ANGPTL4, MICALL2, EFNA1, BBC3, KCNJ3, CSAD, CERK, PCDHGA5, PSORS1C1, FOXP2, CECR2, ZBTB41, RHBDF2, AMPD3, PCDHGB3, ATXN7L1, BANK1, CELSR1, C6orf163, TMC8, KCNV1, ABCD1, GM2A, PLEKHG5, GOLGA8R, POU2F2, PCDHGB1, LRRC27, RFTN2, HELZ2, FBXW4, CD276, MR1, RNF103, CUTA, G6PD, UNC13D, RRAGD, TMC6, SLC28A3, PGLS, GCNT3, INSR, FAM13C, EXOC3, PIP5K1C, UNC5C, LAMA3, MFGE8, CEP72, KCNH8, ZFTRAF1, FTL, ANK1, INKA2, DHRS12, TCN2, EHD3, PHLDB3, ACTN2, TMEM266, GASK1B, MPZL3, LTB4R2, ANKEF1, ALG9, PPP2R1A, TFEC, ACO2, RTP4, UNC80, NAALADL2, LTBP3, MELTF, SLC25A27, SLC6A16, PLEKHH3, GCNA, SPRED3, IFI44, ADSS1, SYNPO, JUNB, OGDH, HAGHL, DENND2C, STK40, ZCCHC24, FZD4, CUL9, PHEX, GBP5, PSMB10, LSM14B, MED16, IFIT2, KIRREL1, RARG, PPIC, OAS1, PSEN2, TAS2R10, ULBP2, IFI6, FLACC1, RTL5, BDH2, ASPSCR1, SUMF1, HNRNPU, ICAM1, BMAL1, EMC3, ZNF432, MIB2, KRT7, VDR, VPS18, HPS1, ZNF628, SLC2A3, DCAF5, HERC6, TNFSF4, RNASEL, LTB4R, LRRC37A2, CCN5, THG1L, CCDC121, SRPX2, JAK3, RAET1E, ZNF484, IQSEC2, PLGLB2, SRGAP1, LMLN, CSRNP1, KCTD2, ACAD10, PLEKHO2, PFKFB2, LRP1, AVIL, ZNF641, ABCA5, BCL2L11, HES4, RING1, USP40, GDPD2, TMEM53, AKT1S1, LMBRD1, GDF15, TNRC6B, ISG20, CFAP70, PPP3CB, ZNF805, KLHL35, CRTC1, DYNLRB1, ARHGDIA, ARHGAP1, OASL, MAP2K7, NEURL3, LAMTOR1, KDM3A, CTSA, ACTR1B, INA, GBP4, ARRDC2, RNFT1, DDA1, PDPR, TNFRSF10D, LONRF3, N4BP2L1, SEMA6B, UAP1L1, WBP1L, RMDN2, ATG4D, NIPSNAP3A, SLC1A3, CNTNAP4, ITGB4, BEND6, PLD1, TMEM167B, DDR1, HPCAL1, SERTAD3, HCST, MUC19, LAMA4, MROH1, IL7R, GRIK2, STARD3, BBS12, ABCC2, TXNRD1, HSPA1A, APOL3, ABCA3, PAK4, TBC1D22A, MGAM, TUBA4A, ZNF331, PANX2, CITED4, FAM186B, GBA2, PLA2G4C, ITPR3, CNR1, WDR81, SCAMP2, TOM1, FN3K, VWDE, CACNG6, BEST1, HMCN1, SLC25A45, TESK2, PTPRB, MGAT4C, STAT1, TSPAN10, OGFR, PLPPR2, APOL1, CA11, FSCN1, IFNB1, RIGI, PPARGC1B, PER3, MFSD11, KLHL21, ODAD1, PUS10, LMF1, SH2B1, SELENOP, LGALS3BP, NLRC5, ZBTB43, SSBP3, IQCE, EXD3, SIDT2, IQSEC3, LSR, PDIK1L, RAB4B, CLVS1, SH3YL1, PRDM11, RGS9, GNS, ZFYVE26, UBOX5, MX1, NDST3, EGLN3, HRCT1, HOMER3, ZNF471, MTHFR, KIAA1217, PHETA1, PGPEP1, CPS1, IL1RAP, HSD17B14, FIBCD1, MIGA2, SSPN, IMPG2, DACT1, MYLK4, CATSPERG, DCBLD1, TRIM71, MDGA1, TEAD2, ERV3-1, LRRK2, LRFN3, C3, TRAPPC6A, GRIN2B, ZNF780A, SYNGAP1, RBKS, ASPG, IFI16, NANOS1, ATP6V0D1, IGF2R, CCDC141, GRIK5, RTL8C, ZNF862, KBTBD8, BSDC1, IFI27, SNX8, KLF4, TMEM40, RAP1GAP, SULT1C2, CYB5R3, ZNF155, MSS51, CIC, SERINC2, CALHM5, ERBB4, HDAC5, PLXNB2, RRAS, SCARF1, ZFAT, PCDHA5, COQ5, MBD1, TXK, MEIS3, TMEM38B, SLC49A4, PPP1R12B, DHDDS, ZNF157, ID2, PITPNM2, CROCC, SH3TC2, ZFP36, UNC5B, THRA, PLAAT2, TCEANC, ZNF615, GAL3ST4, HMGCL, PCED1B, PDGFA, RIOK3, MGAM2, JHY, CXCL11, B3GAT3, KCTD21, EZH1, NCOA1, HIP1R, MDM2, HYPK, CCDC71L, COL4A6, OAS3, HOMEZ, NR1D1, SLC22A17, IL17RE, FMO4, IFNAR2, LAMTOR5, KDM6B, ADAMTS20, CTSF, ARHGAP12, ITIH6, TMEM134, DOK6, SAMHD1, RASGRF2, GDPGP1, TYW3, CNOT12, TEP1, ECM1, BMP1, DDX60, ZNF596, ZBTB20, B4GALNT3, PGM1, CCDC159, SLC36A1, MNT, PLD3, CTNND2, SGSH, TP53INP1, GPR146, PCMTD1, CAPS, PC, XKR8, PCDHGA8, ZNF540, USP20, BTBD19, YIPF3, TK2, CARD16, PDE4C, LACC1, PPP1R3C, ZFP2, PLK3, IQCK, SLC17A5, RNPC3, ADAMTS13, MGAT4B, ZNF235, CERS4, GSTZ1, RAB30, IL17D, RELN, MAFG, SLC22A1, CYS1, NAALAD2, POU6F1, CFAP410, CLN3, POLR2J3, BAZ2B, CFAP300, POLD4, SLC67A1, KATNAL1, SLC16A6, VPS8, HEY1, NACC2, SCNN1D, MCOLN3, BAK1, PDE4D, GLB1, KCNF1, RBL2, INAFM1, COL4A5, CEMIP2, DGKI, BORCS7, MOSPD1, ADHFE1, PLXNA3, BCAS3, RNASEK, TMEM219, CCDC149, CALCOCO1, RYR2, FOXL2NB, CTF1, NOL3, RNF213, TNFAIP2, PCDHA11, ZFAND2B, STAT2, CLIP2, GPR20, ZNF117, CFAP144, TRIM56, GPATCH3, SLC37A2, ABR, TXN2, CYB561, ATP6V0A4, MEGF6, DNAJC27, CCER2, GTF2IRD2, TXNDC16, ZNF524, DGKQ, KLHL4, PCDHGA6, SORL1, FICD, ACAP3, IL4I1, HEMK2, REV3L, AGRN, LGI4, DOK4, HLA-E, ARRDC3, TAPBP, HSD17B10, ZBTB47, XPA, PLEKHH1, IGFBP6, AKR1B10, VWF, ACACB, FOXH1, PROX1, AK9, CEACAM1, RTN1, VNN2, HSF1, TRMT9B, XKR4, ZNF845, ADTRP, GPC1, GRK2, ESRRG, NXPH1, TLE6, MT-ND3, MYRFL, VXN, TH, SEC31B, VAT1, PARP10, GPD1, PLPPR4, SLC35C1, KRT80, RGS14, ALS2CL, ARHGEF3, JUND, CNNM2, TMEM129, PPP2R5B, TM4SF19, DYRK1B, CBX6, TMEM184A, FIZ1, ZNFX1, F8, CAMK2D, RBM19, TAF6L, CYTH4, CXCL10, HLA-F, MTLN, FBXL13, S1PR2, CD22, NEK10, ADAM28, PSTK, TNRC18, MTMR11, GXYLT2, NMI, EID3, ZNF28, ABCD2, CBFA2T2, GTF2IRD2B, ANAPC2, ZNF425, PLEKHM1, LRP5, ARL14, EME2, WDR37, EHD2, CATSPER2, BRICD5, ZNF333, ZNF528, SCN3A, PLSCR4, IRF7, CHGB, GSTM4, MSANTD1, TST, PGAP6, UCN, AHNAK2, LYST, ST3GAL4, CEBPD, PKP3, NOXA1, ACOT8, HMOX1, ICA1, ARHGAP4, ARID5A, TKT, WSB2, DKK1, ARTN, TMEM144, ABHD14B, IFIH1, TBC1D2, ELOVL7, LAMB2, RTL6, PHYHIP, ITGA11, NUPR1, CCDC9B, MYL5, ZNF597, ARSD, FANK1, KLHL32, ADGRF1, GPM6A, GRAMD1A, ANKRD24, TMEM222, C1S, OAS2, SPHK1, DNM1, GRN, TSC1, CCDC69, TCP11L2, THSD7A, COLGALT2, CORO7, RNF43, ZNF571, APBB3, YPEL3, ZNF783, ZNF222, NR1H4, MKNK2, INPP1, CYP4V2, FOXO4, TRANK1, HBP1, FRS2, MSR1, PANK1, SEC24C, LEKR1, ORAI3, DHX58, DUSP2, JUP, PGAP3, PARP9, PCDHGB2, ERRFI1, SERPINB1, PCDHGA10, PPIP5K1, KBTBD7, NLGN3, IRF1, ZNF525, FOXK1, COL4A3, RORA, PTK2B, CCNE1, TNXB, ALOXE3, AREG, TMEM143, ACOT11, KAT5, SPRYD3, PCDHB12, ARMC12, ZNF784, LHX1, ANKDD1A, SLC26A11, TTN, CPQ, ARHGEF6, VWA7, TNK2, RHOF, TMEM63B, LFNG, PI15, MAP2, PPL, ZBTB7B, CCDC88B, CTSS, BMF, NPAS2, ZNF480, ZNF467, C2orf92, GARIN1A, C1orf54, LRP1B, ANKRD12, RORB, ZMAT3, KLHL28, CERT1, FBXL15, XDH, MYOF, SEC14L5, GLIS2, DDX60L, ARVCF, SYT1, ATG2A, ADAM32, GNPTG, KCNH7, NAGLU, PHYH, XAF1, CREBRF, GBP3, ATOSB, SEC14L2, ZFYVE1, MFAP2, B3GALT4, ABCA1, CLIP1, RASGRP1, SP100, NIPAL2, IQCN, LSMEM1, DCDC1, C12orf76, SLC26A7, GGACT, PSPN, ADCY6, DEPP1, PITPNM1, OSGIN1, RASGRP3, GRAMD4, ZNF256, VPS37C, RNF123, GPNMB, WASL, KLHDC3, PRKG2, GSTK1, VMAC, TFE3, ULK1, MAPRE3, TSC22D4, KLC1, DKKL1, RBM4B, ERCC6, RTL8B, ATXN7L3, SMIM26, LIMK1, ACADL, EDIL3, AP3B2, PCDHGA4, CORO6, CTSK, ASB2, TADA2B, ST6GALNAC2, GRAMD1B, DYNLL2, MZF1, C1RL, LCA5L, PLXND1, EIF4EBP2, FBXW9, RABL2B, EPHX2, ZNF253, LGALS3, ALKBH7, THAP8, SUPT5H, PDLIM7, MARF1, LIPH, FLCN, LAT2, CLEC18B, PYM1, RABL2A, SLC2A13, NISCH, KCNJ14, ZSWIM5, GNAI2, NR3C2, ZBTB22, SEC16A, QRICH2, TRIM73, SLC23A3, TBC1D17, SERTAD1, TNFRSF25, MROH6, SLC25A20, PLA2G15, DMTN, GLT8D2, IFI44L, SFXN5, CD163, TPRG1L, COX16, TOLLIP, SMAD6, MIDN, NAB2, ZNF219, ERMAP, LRRC8A, TLR1, MYL4, B3GNT3, TMEM8B, SELENOO, HID1, CRABP2, MN1, RGS4, SSBP2, DOT1L, ANPEP, DSTYK, SLC4A11, GATD1, LHX4, NGEF, PCDHGA7, SEZ6L2, GOLGA8N, APEH, ING4, STING1, PCDHB11, IL11RA, ADAP1, KIAA1671, RSPH3, PIWIL4, FRK, MMP11, ZNF335, BTG2, TMED4, ZNF226, KLHL24, FBXO32, SPACA6
